Paper: PMC8181103
Source: Rummagene, which extracts columns of genes from supplementary tables. Genes are given as human symbols even where the study used another organism, and not in the table's order.

Column: JIR2021-9914854.nxml--TLR_member
Caption: human (hTLRs) consists of five members such as TLR1, TLR3, TLR4, TLR5, and TLR7 (**Table 1**)  Different characteristics of TLR genes and TLR proteins in humanTLR6-TLR1-TLR10TLR2TLR3TLR4TLR5TLR7TLR8TLR9TLR6-TLR1-TLR10 (pseudogene in mice)
Genes (10): TLR7, TLR3, TLR8, TLR10, TLR5, TLR1, TLR4, TLR6, TLR9, TLR2

Column: JIR2021-9914854.nxml--TLR_family
Genes (5): TLR3, TLR4, TLR1, TLR5, TLR7
